Gene lists read by software from the paper's tables and supplementary files (Rummagene). Names were converted to human gene symbols, whatever the organism studied; row order is not kept.

Genes (1686): ERCC6, SLC6A14, HNF4A, NSL1, ACSS2, ZNF85, UQCRQ, FPR3, EPHB4, BRAF, TARBP2, OAT, ATR, PRND, P4HB, PPM1A, CCDC120, DLG1, UBQLN2, KLHL23, IL18, CLDN17, LATS1, KIF22, NGF, DCC, PITPNC1, TIAM1, KAT5, CSNK1G2, P2RX7, NLGN2, GCSH, KERA, IMPA2, XRCC3, ACBD7, HAND1, SDK1, PPBP, RPS3A, MSL3, LRRK2, INVS, SLC9A1, POU4F3, MYL6B, HDAC5, B4GALT6, POC1B, NFATC1, BCAS3, SCNN1B, PIWIL2, RSPO2, ZNF746, SLC24A4, PFDN5, CYC1, CHRNB2, POP4, C5AR1, ASF1A, ATP6V0A4, GAMT, CD27, MSTN, ATP5F1D, DNMBP, KIF13A, RASGRP1, PGF, TSPO, MAOB, TIMM17A, EBP, BMP3, TCF3, MPO, WNT16, ABCD3, CKAP5, ELOA, EIF2B4, NR1H3, KCNJ14, BAX, ZNF738, PYCARD, PRMT5, FGG, DARS1, IFT57, FBXO31, CYTH3, LYN, URI1, CTNNB1, ARL2BP, MAP3K20, DPM1, RBPJ, PAX5, PAX4, CYP4A22, APOA5, ADCY9, GCG, ASIC3, ETF1, MFN1, GATA1, DISC1, CD151, PRELID2, NUBP1, HSP90AA1, GTF2H4, CXCL10, MECOM, ANGPT4, USP1, DCTN6, TNNC1, ARG1, CRYM, SPAG9, PAWR, ERCC5, LZTS2, WNT6, CYP2B6, ILK, RAB11FIP1, MIB1, PDPK1, ARX, IFNA1, NFYA, ABCD2, ETS1, RBM47, EIF4EBP1, SMARCD3, JUN, PLS3, NEDD4L, TWF1, ZNF655, RRM2, MFF, ESCO1, CD207, CDC26, RARB, PTK2, SRF, NME5, UBQLN1, OR13C8, FZD4, RBFOX2, ARHGEF18, KCNJ2, HPSE2, PHKG1, ITPR2, TMEM203, SCN2B, AGXT, AP3D1, TLR8, ATP7A, GNAT2, CYP4F3, PTPN11, RFWD3, PRKCG, FOXB1, GPC1, APBA1, PSMD5, MAD2L2, SYT12, CYP11B2, PTPRN2, DPP4, NDUFV3, FOXP3, TRAF3IP2, CASC3, EPCAM, TCN2, CENPA, SRSF3, WFIKKN1, QRFPR, GPD2, BCR, ATXN7, RPS6, DROSHA, ERLIN2, DAG1, RAB21, ATP11B, SHC1, CAPN15, B3GNT2, CLTA, CALR, CXCL12, ITGA8, MMUT, ATP1B2, NR2E1, SLCO1C1, GSK3A, RAMP3, LPAR1, DDR2, FKBP1B, XCL1, PI4K2A, MCFD2, CEP72, HTR3A, LHX1, ELAC1, PIDD1, BMP7, NEUROG3, KCNC4, FLRT3, B4GALT4, EIF3C, STX1B, CELF4, CX3CR1, TFCP2L1, KCNK9, RALBP1, CCL1, ID2, PITX2, OCA2, LTK, POLR2G, SHMT1, CAMP, EPS8, NTF4, GABRD, TPGS1, FAR1, PKMYT1, GDE1, PMPCB, TMC1, CLPX, RPS12, CHSY3, PTGES2, INTS3, EPHB1, CD320, SYT7, SMAD6, DNM1, TRMT11, KAT6A, GATA4, DLX3, FGF2, POSTN, ANXA2, RANGRF, CDCA8, TFF3, CACNB2, SLC39A2, SDC1, UBE2N, PALM, NDUFAB1, SLC6A3, TSPY2, GALR1, SMAD9, H3C3, FBXW7, HECTD4, ARHGEF2, MAP2K1, ZNF280B, ITGA9, KIF2C, ZFP36, SLF1, CREB3, TNF, ATAD1, AMPH, DMPK, EIF4E1B, HCN3, BMPR1B, RPS6KA6, SOX6, NCOA1, LRRC7, GPR17, NAA16, CYP4V2, BCL9L, FOXJ1, ADARB1, PSMA3, IL10RA, RFC3, IFNA13, SLC17A7, PLP1, TNFRSF14, KCNJ4, LAMP3, BAG4, ADRB2, USP7, CEP290, STAR, SNX10, PDCD5, GSTM5, SNTG1, H2AB3, PTK2B, MRPL23, BLOC1S4, STRADA, B4GALT1, FGFR4, TRAPPC10, ETV2, SIRT1, NLGN3, SPEG, RANBP1, BTRC, CBLC, GPER1, SLC4A4, TWIST1, MFSD2A, CAT, CRYL1, CHMP4C, KCTD14, PDE2A, PAPPA2, RRAGB, XBP1, APOA4, KLHL12, MDM2, MYPN, KDR, NCOA3, TBX2, PSMB11, VPS16, GPX2, PLK1, KIF4A, KRIT1, MANBA, POU3F3, PDGFRB, SHANK1, CDA, FXYD4, GMEB1, ACVR1, STAT5A, SLC10A6, MADD, SMAD4, NDUFS4, CCR9, CCL23, MAPK14, PSMC3, CEP162, RORA, CTSW, PLA2G6, SPINK5, RPL21, SFPQ, NUP35, IL10, CLDN7, LRP4, IFT56, TJP2, RPS28, SCG5, S100A8, NUP107, VIL1, KDM6A, ELOVL4, RDH12, PIGL, ZNF22, MT1B, FKBP1A, RABL2B, GCK, INSR, PSMD9, SLC26A1, COL2A1, IL23R, TRADD, NOX1, SPTBN4, C1QA, CETN1, LCE3D, GAS6, TIPE2, RPL7, ZC3H3, CLIC4, CCL3, ABCB4, GMPS, RASSF2, ATP5PO, CMKLR1, MBTPS2, KCNQ1, WNT9B, SUMO2, MEOX2, TLR2, H2AC18, SH2B2, TF, WDR1, PAK3, YOD1, CRIPT, CSNK2A2, KRT8, SYT16, USH1C, CHMP3, ENC1, AKR1C3, XCR1, UBLCP1, NF2, KCNC2, TGFB1I1, GNAO1, JAK2, GDNF, SVIP, CHRNE, AK3, GTF2E2, KPNB1, PPP6R3, NPY5R, YTHDF1, RIGI, KRTAP10-4, AXIN1, KAT2A, CHRM2, KCNE1, TERF2IP, MAPK11, SNAP47, PEG10, ACAT1, OTUB1, ASZ1, SIN3B, RGS4, AP4B1, CCL14, LRRC66, TLE1, TOP2A, CYLD, GPX1, MYL12B, ERCC2, LBP, APEX1, PCYT1B, RBM8A, UGP2, RGL1, PML, PTPN1, LRP2, ATG4A, SLC4A5, ODAD3, NOS1AP, HSD3B1, UBC, LMAN1, SSBP4, ISG20, PKN1, CHRNB1, PPP1CC, RAB8A, TGFB2, PSMB4, OGT, RPL24, POU3F4, SHPRH, COL3A1, HSD17B8, TMEM59, PIGU, MAP2K3, MTMR7, CD109, SLC38A5, TNFRSF11B, RNF175, CDC25C, SYN2, ADH1A, NAPEPLD, FAS, VEGFA, ECE2, BMP8B, GIPC1, KGD4, GNPAT, MYOM3, ITGB1, EIF4E, PLCG2, STRN3, ZNF451, FGFR3, CSNK1A1, RPL36A, RPSA, VAPA, PRPS1, PRKAG1, APOC3, FGF9, BAD, IL18BP, FAM76B, HAT1, TIGAR, XPA, KLHL41, RPLP0, CACNA1A, TBXT, CTU2, IRS2, EHMT2, PSMB6, ADA, HAND2, NFKBIL1, NPM2, RTN4, GFPT1, LMAN1L, CLCF1, CLDN5, SLC4A10, FAM170B, CYCS, SLC15A2, IFNK, CHRNA4, BICD2, ABCC5, PIK3CG, MCAT, PIN1, PLD6, SCARB1, ARHGAP32, SCAP, RB1, PIKFYVE, HNRNPA0, GNB3, NR4A3, INHBA, TRIM36, FGF10, HDAC2, KCNE2, PARK7, EPHA7, GTF2H3, TAC1, TNIP1, TPSAB1, MICALL2, SEMA6B, PHF14, EGFR, CENPN, PTEN, RAD52, FGFR2, MRAS, PCDHGB5, SLC26A5, PIK3C3, GYG1, KRT5, CCN2, TP53, MB, BMP10, TYMS, DAB2, TAF6, VTI1B, TKFC, MAVS, H4C2, WNK4, FZD8, ACD, BMP6, FASTKD1, HMG20B, HUWE1, TPTE2, DRD2, CEMIP, SMAD7, TRDN, CRYAB, SLC9A3, ACVR2A, KDM5B, NUP93, MSX2, NES, MGLL, CRLS1, HOXD10, FBLL1, NECAP1, H4C9, VANGL2, PRKDC, MED1, SUMO1, F8, ELOVL7, SCPEP1, NPM1, ANAPC10, AP4S1, PKD2, HPS5, SAP30L, SMPD4, NUDT9, RPS3, DPCD, ITSN1, IGSF9B, RANBP2, GBA1, STMN2, NDC80, FGF14, CAD, LRRC4, SLC2A1, FMN1, THBS4, PPP1R35, ACACB, BTG2, LRP1, FOXO4, HSP90AB1, NCS1, SLC17A6, CRYBG3, HOXB5, PON1, CPEB4, APTX, CCL11, POFUT1, TIA1, NKAP, GBE1, ATP8A2, IL17RC, HP, TGFBR3, RPS2, IMP3, NUF2, POMGNT1, PER2, CPSF1, TRAF2, TRIM9, PSMD2, IMMP2L, DSG2, UPF1, SYT13, G6PC3, HNRNPA2B1, PPP1R1B, TAF4, SPATA13, EIF3L, HMOX1, SEMA3E, NAMPT, IL13, RAD51D, ARHGAP6, PGLYRP3, CTH, H1-5, GSN, VEGFC, MDFI, PSMB7, PSMB10, EGLN2, MINK1, FZD3, CDK7, RNF111, PAXBP1, CAPN3, SUPT4H1, TNFRSF1A, BRPF1, ARHGAP44, CAMK2G, EIF2A, GPS1, FKBPL, ATP12A, KDM2B, GRAP2, GSTM2, APOBEC1, RIPK3, JPH3, ABL1, HACL2, ZEB2, FOXA2, ARPC3, LPAR3, CELF6, CYP4B1, AURKA, RAB1B, PTH, ARID1A, RGCC, PPP2CA, ADGRD1, PRDM14, GPC5, KDELR1, CCSAP, HK2, NRGN, AGO1, REST, ASRGL1, IFITM5, UTP25, RARA, MTNR1B, ARAP3, VAMP2, ZNF584, SKI, FGB, TERB1, CDC25B, CD3G, ANPEP, OR8K3, STRAP, MKS1, DUOX2, RPL41, CYP11B1, RPS18, SMO, TRIM8, SPHK1, PSD2, NPBWR1, MAPK8IP3, LRP8, STX12, ALG1, AFTPH, PANK1, PRKAA1, RAF1, GRM5, PSMC2, NUS1, LEF1, HSPA8, SEMA4D, DHRS4, SERPINF2, TDG, ST6GALNAC3, ARL13B, ABCG1, NRG1, RIPK1, CORO1A, EIF2B2, APOA2, SOX3, G3BP1, UBE2I, NSFL1C, SLC12A6, CNTN2, PCBP1, ADRB1, A1BG, ACSM4, SFN, EPHA3, CPLX1, CNOT10, KDM7A, IFNG, NDUFS5, HIPK2, AKAP6, VSIR, IL36R, MEF2B, MRPL3, TAF7L, IGF1, ZNF207, GSTZ1, NLGN4X, PDIA3, RPA2, INPP5K, CTHRC1, PSMB2, RPL26, SRGAP2, FBXW11, STXBP4, ALKBH2, EIF2AK4, EDN3, HLA-DQB1, ZNF287, SPACA1, COL8A1, NLRC4, GALT, KIF4B, CXCR4, SPACA3, INPP5D, BCAM, MEIS1, SKIC8, DHX33, RGS9BP, IL4R, CDC45, WDPCP, CPB2, SMC1A, EXOC2, USP9X, APC2, WNT4, KISS1, HSPBP1, ETFBKMT, ACTR3, SLC34A1, EHD3, BRCA1, CABP4, JARID2, RBBP6, KIF2A, LDB1, IDUA, OPRD1, CX3CL1, ACSL3, GALR2, OAZ2, CTSF, E2F4, ERBB2, HRAS, ACADM, CLCA1, SEC24C, TSG101, NRXN2, PGLYRP1, SNAP25, CAV3, ATP8B3, P2RY6, MICA, DDX4, TNFSF13B, TAF7, RELN, CTDP1, MLYCD, AR, EXOC1, LGR6, PTPRJ, CHD7, SHROOM4, SLC9A8, PPP1CA, ELOVL2, KIF26B, TBC1D5, PLXNB3, AKT1, ASPH, BARX2, MAP4K5, ODF2, C4BPA, RIC8A, DCTN1, DERA, SGSM1, VAV2, HAVCR2, PRKCD, OMA1, CRYZ, CORT, CYP2C19, AKTIP, ACR, GRN, HLA-G, HTR2B, MAPK3, H3C10, CPS1, UBE2D1, HSPA2, SH3YL1, HSPB1, DLC1, IFT52, VPS37A, SNRNP27, BCL2, EMP2, TIPARP, PIK3CA, ATP2A2, ZAP70, RHOXF1, B9D2, NRBP2, ECT2, VPS9D1, CDC14A, MCM2, PLEKHA2, NKX2-2, DHRS2, DSCAML1, CNOT2, MYH3, ATP6AP1, SEMA3F, MEGF8, H4C3, SLC18A2, BRSK2, ZPR1, DRD1, ITGAM, NMRK1, NLGN1, LGALS1, OAZ3, SPAM1, FZD2, ECI1, DIMT1, GOLGA2, PHLDA3, CUEDC2, MUL1, SOX4, EDNRB, IL1B, STAT5B, FGF4, DDIT4, CALB1, MXD4, DEGS2, RPL12, NF1, GRIN1, PTGER2, FPGS, ABHD3, RTL10, RAB33B, CCR1, FGA, ADIPOQ, SLC25A6, CC2D1A, ARSF, HCN2, TAL1, GRIK3, DCHS2, CASP8, CD68, DDX39B, MICAL1, SPINT1, ID1, SCNN1D, UCP3, UGT1A1, ADRA2A, NQO1, IFT122, CLASP2, SETD7, ARSB, VAMP7, DPYSL2, MAFG, KCNH5, TAB1, CDC42, NRK, HSD17B12, ATG13, CERS2, SERPINF1, SOCS3, PIK3AP1, CBY1, GNA12, CD300A, PRL, CD4, CASP5, MLNR, CEP164, PEX5L, H2AC25, MET, PDE1A, SLCO1B1, SOX9, SOD1, F2, SOCS6, CFTR, PTPN2, SENP5, RBMXL1, TGFBR2, AP3B2, ZMAT5, DOC2B, DPY19L4, PLOD3, SRP9, AP5S1, IRS1, HRH1, RFLNB, ADRA1D, TICAM1, SHH, ELFN2, ACAA2, ALX1, ING2, IL6, ATP5MC3, SNX25, OMD, ALG5, PUM1, SLC7A13, CDKL2, PDE5A, ATP6V1F, ORC2, GLI1, PHLDA1, TSLP, CXCL9, NDUFA12, TAF11, ALDH4A1, SYT1, GADD45A, DMTN, TNFSF4, HGF, ATF5, SPRY1, RGN, SCN8A, JMJD1C, FOXC1, UQCRH, HLA-DRB1, PVR, KCNV1, IQGAP2, PAM16, WNT2, ABHD10, NAPA, CACNA1G, HBEGF, TUBA1A, DLL4, GAK, CCDC124, CCDC40, GFER, KIF16B, ANK3, ZIC3, KCNJ6, ONECUT1, LAT, CDHR5, CAPRIN2, PPP1R16B, RBM4, MT3, ZBED6, KLC3, SNRPE, ERAP1, QPRT, UQCC3, RBBP7, FMNL3, AMD1, COL16A1, STK11, CPNE6, HOXB13, KRT84, NEUROG2, ROS1, TMEM170A, ZP3, TADA2A, ITGA3, MAPK1, RPL10, F2RL1, GHRH, IFIT3, PPM1L, TRIB3, ICAM1, DNMT3B, ATP2B1, AGPAT4, CTSA, APOBEC3F, EBF4, NR2F2, VPS4B, UBA52, PPP3CB, POLR2C, DTNA, IFNA8, HS6ST1, LRPPRC, ENPP1, IL17A, MRPL44, HYCC1, TMEM102, GLUD1, LGMN, GDF11, TAF12, CACNB3, TUT4, TFDP2, CALM2, ARHGAP17, MTM1, BMP4, CCR5, MAPK13, MRPS34, MTX2, TRIM37, VKORC1, CANX, PER1, MED11, LIN28A, IFNB1, CD1B, PSME2, SNPH, SRC, EMC6, MARK1, TRIM33, IQCF1, PDX1, ARCN1, SIRPG, APP, PARVB, PIK3CB, CCDC88C, CLIC6, SYT9, CLVS1, PTHLH, BCL6, SYCE1, EPHB2, CIDEA, SH3GL3, SERPINE1, RFX5, ZRANB3, HLX, NLRP12, G6PD, RNF40, E2F1, RD3, CACNA1C, UQCRB, CLOCK, HMGCS2, ADGRG1, KIFC3, FLT1, TGFB1, ITGA1, SERPINA2, MAGEE1, EXTL2, FZD1, ADCY3, MYC, ANG, DNAAF4, OCRL, STAP1, IL1RN, INPPL1, CD14, F7, HPS6, SYTL2, CHDH, SEMA3C, SNRNP200, EGF, GNG11, TRPC3, KHDRBS1, THBS1, ADAM15, MOAP1, GPI, ARRB1, RHOA, MMP27, PPP1R9A, TH, RBM15, SIX1, RAD51, ANXA1, CEBPA, DUSP11, MYO9A, COL6A3, PADI2, USH2A, RXFP1, AFDN, ADK, PEX19, MEF2C, C1QB, PDK4, ATG16L1, SETDB1, ENO2, IFITM1, CCNK, ADORA1, ECM1, CPA4, BDH1, MAPK8, TRH, PAX1, PRDX3, PTX3, KIF23, DNMT3A, DPP10, HSPA1B, MOGS, SLC44A1, SERTAD2, RECQL, MYH9, DNM2, TOR1A, NFS1, PTAFR, AGPAT1, SNRK, CP, PICALM, CREBBP, GRPEL1, CIMAP2, GABRG3, CNOT8, TCTN1, GATB, H3C11, HMGA1, S1PR2, EIF4G1, TAT, VAMP8, WNT3A, PLA2G2E, EXOSC4, TTLL5, H4C13, SMURF2, CXCL11, TXN, PPARG, CRB2, APOB, TLR3, TBP, FCER1A, CPD, UBB, RPL22L1, PHOSPHO2-KLHL23, PDZD7, MTOR, GRB10, MYH14, TRPV6, FDXACB1, TRIM72, PLAC8, TLR1, NTMT1, GABRR2, HES3, CNTN4, SKIL, EXPH5, SERPINA6, SDC2, PSEN1, DST, GHRHR, DDX3X, RPGR, OR5B17, DYNLL1, TLR4, CDKN1B, SLC39A7, NKX6-2, TFAP2A, PSMD7, STX3, CDKN1A, HYOU1, SLC24A2, ADAM9, TGIF2, KCNK5, CHAD, MOB1B, CEP192, UVRAG, CDC42EP2, DLG4, TNIP2, HIRA, ATP6V1B1, PRKAG3, EFNB1, BIRC5, SLC6A4, RET, ALOX15B, CLSPN, BARD1, PAK5, ADCYAP1, IL12A, TACR3, KLRK1, SOX1, DGCR8, STATH, KAT8, PSMF1, PPP1R15A, GP9, TAF8, RDH13, FABP1, TDP1, ADIRF, PLTP, ING3, YIPF5, SYT6, ATP5MC1, EDN1, CACNG1, GPRC6A, ATRX, CTNNA1, CHMP4B, NPNT, GART, POLR2I, PEDS1-UBE2V1, ZNF593, PPM1F, PRPF38A, AP3S2, BDKRB2, FAM184B, KIF3B, TIRAP, PPFIA1, GUCY2F, TRPV4, LIG3, C5, VPS28, CD46, WNT5A, RTN4R, HAS2, BCL10, NAA50, NOX4, SP140, TLCD3B, GNMT, TNNI3, SYNE2, HSPD1, CDC16, NDUFA5, CIP2A, ADCY8, PTPRC, CABS1, WHAMM, SPTBN1, IMPACT, PRKD1, KCNC1, NUP133, FN1, SMC3, RBCK1, DEPDC5, INO80C, LYPLA1, CCL19, EP300, CCT3, SLC36A3, PID1, SETX, SPTY2D1, NTN1, SNX3, ERCC1, LRP5, IFNA17, HYAL1, RNF125, ZC3H12C, FGF13, SOCS7, DHCR7, STIMATE, EGR1, EIF4A1, GBP1, HPGDS, IL2, PKD1, TPBG, KDM5D, HLA-DQA1, TTLL8, PLAG1, TCF15, IRF7, GOLGA7, CXADR, SGPP1, USP51, ATOH8, TRIM28, TGM2, CDK1, ABCA1, THRA, SALL1, NLRP5, MED4, ARHGEF25, KRT19, ZC3H12A, H2BC15, GCNT2, DPEP1, ITGB8, ATP5PD, LRRC8A, GALNT1, ITM2B, SFRP1, TEK, PTN, SLC10A7, MERTK, BLOC1S1, CYP4F11, GTF2H5, OR4L1, PUS7L, F13A1, MFGE8, RAMP2, PRKAR2B, LTBP2, CD80, CDS2, RPS27A, DRGX, MGMT, CHEK1, SDCCAG8, RBM39, IKBKE, MAP3K13, PSMA4, MRPL54, SHTN1, CRNKL1, KIF2B, NEU2, TRPM1, VCL, SHANK2, DIXDC1, H4C5, KIF18A, CCR2, GRM4, IDE, ATP5F1B, CACNA1D, PSME1, SRD5A1, PPP2R1B, DRD3, CSF1R, KDM1A, PLCD4, INS, PAK2, SFTPD, TEAD3, DHFR, CPXM1, GATAD2B, OPN1MW2, EDEM1, TDRD12, RYR2, CCL3L3, USO1, TNKS2, NDUFA13, DCTN2, CD86, SLC12A4, LRRK1, SERPINB3, ANKFY1, HARS1, KCNQ4, GPD1L, NOS1, CAV1, PIGH, CCL24, UNC119B, OR5H15, ACADVL, STAG2, ETV4, GPR52, RFLNA, CRCT1, GABRQ, QKI, CRIPTO
Column: pone.0200003.s006.txt--Unnamed_78

Genes (1666): SOX8, SURF1, ABL1, MYH10, IDE, PSME4, HES1, SLC4A9, TPT1, CNGB3, KRT84, TTLL6, GLRX5, FGF18, ITGB6, ITLN1, AKTIP, XPNPEP3, APOA1, NFATC4, TLE2, TULP3, ALDH7A1, ADRB3, H4C1, TGFBI, MIOX, CBLB, MLST8, OR2T4, IL6, HAND2, PPARG, NFYC, ERCC1, IFT56, ASS1, RC3H1, BDH1, POPDC2, KCNJ4, EIF1B, THAP1, UCN, DDX55, ACTN1, SOHLH1, TNKS2, PHF8, FOXRED2, AGT, TCF7, MRPL32, YY2, WNT10A, TAF9, SEMA3C, MED1, CLDN19, TLR3, NDUFA7, MYL11, TMOD2, SOX9, PARVA, SLC4A8, PARP2, E2F1, SCRIB, NUP214, DST, SREBF1, UTF1, BRCA1, SPCS2, AVPR1B, CNOT1, ODAM, NOX4, RAB3D, WFS1, CAMK2D, IRF9, RAD9A, GTPBP8, GLS2, ZFAND2A, CLIC1, KCNK10, UQCRC2, UBXN8, PSD3, ATP5MC1, JMJD1C, EDEM1, DAB1, RPL38, COX7B2, DBH, HDAC9, HSF1, RGS5, S100B, PSMD13, FCHO2, VPS13A, CDH13, SPAG16, FOXE1, SNX27, CXCL6, CD180, IRF8, DMC1, ALAS1, MDH1, CD83, SFPQ, CSTF1, METTL21C, SLC12A5, RRAGB, TCAP, MAD1L1, SLC26A5, HIPK2, MRPS35, RS1, ARFIP2, ZIC3, SMO, TLR4, ARF5, PAK1, SLC27A5, EGR3, DUSP18, TRIM32, GNG2, HABP2, IL10, IMPA1, ITK, CALR, TFAP2B, PKD1L3, MDM2, IRF6, GRM1, TRAF1, SYT16, CMTR1, MYOM1, ERLIN1, CARMIL1, SPI1, CDK9, NAT10, LNPEP, CD300A, TNFSF4, KRT16, SLC20A1, CPNE1, GLRA3, CHFR, TMEM107, SYK, ELP4, RNF40, APOBEC3D, HYAL1, APCS, SLC66A1, ACOT12, PYDC1, PTPDC1, NPY, MPST, UGT1A7, ASPA, CKMT1B, LPO, MAPK14, PLCD4, IPO11, SELE, NBN, MUTYH, UPF2, RACK1, PGAP1, FLVCR1, UTS2, VHLL, RHBDD1, SLC25A22, RPA3, NPY2R, PLN, JUN, COL18A1, UBR3, SOHLH2, MMS19, CNTNAP2, AKT1, CDK5R1, PPP2R5A, SPARC, OSMR, CCT6B, SDC4, FRMD4A, PRKAA1, KCNC2, ADM2, SEC22B, SMARCB1, ATM, CREM, MEX3D, PHF21A, MRPS22, HAS2, LDLR, ATP7A, CCN2, GALC, PCYT1B, EP300, CDC42, SLC12A6, FSTL3, SRPK2, HAMP, COBL, COX10, HIPK1, RPS28, POLR2H, EPGN, BRCC3, RIPPLY2, NRBP2, TBX19, OAS3, FGF8, FEZ1, TPX2, NRG1, DRD5, USH1G, SKP1, ADAM8, PGLYRP1, TYROBP, PCSK9, TXN2, PSMD11, KRT27, APC, RNASE3, PRELID3B, IL23A, PRKAR1A, ATP2B2, FGF13, HNF4A, VAMP3, TNFRSF12A, TFG, GNMT, SDK1, TMEM203, DCLK1, JUP, GPC1, AKAP5, KDM6B, ECM1, IL12B, CCSAP, EIF3D, ARF6, GJA5, BAX, PQBP1, RPL10, POLR1F, PSMA6, UBE2K, RUNX1T1, CCL15, SYN1, ATRX, ASB2, LDAH, PPID, GABRQ, HMCN1, BUB1B, SORL1, H2AC17, CYCS, PPFIA2, PEX2, HAUS7, ACO1, BMP4, BCKDHA, AKR1C2, PYCARD, SNW1, CDC42EP1, PANK2, IL16, OSR1, LRRK2, WDR5, SLC39A14, CXCR3, PTTG1, POLR2D, PEX7, GABBR1, PMAIP1, FABP9, WWOX, GTF2H1, VANGL2, RPL13A, SETSIP, HLA-DQA2, TRIM27, CLDN1, MINPP1, UPK2, ITGA3, BEND2, PARP3, HSD17B10, EDN2, CERS3, VWF, GTPBP2, RASA4B, BIRC7, SSH3, ATP2B1, GBX2, SIRT2, GRM6, HTRA3, CCL2, CCR7, SEC16B, CCL5, SLX1A, CRPPA, IGF1R, RBP4, EGR2, JAM3, ANKRD17, D2HGDH, NECTIN2, TBC1D7, NFKB1, GPT2, HSP90B1, MED18, ESRRB, ATP6V0E1, DDX4, TMEM138, EIF3E, HCFC1, CACNG3, LRP6, NOP14, ACSL4, EPOR, TP53BP2, AK1, TAF1, TRAF6, TESK2, SLC11A1, ANO9, MMP11, FZD7, BANP, OR51G1, DHRS3, KCNA5, STX1A, PML, CTC1, ATP1A3, ANO1, CDK5, HLA-DRB1, CTNNB1, IL33R, STX17, IFNA21, CIB2, PSMC3, ANGPT1, B4GALT6, TWIST1, WASL, FGB, C2CD4A, COL2A1, CRMP1, MPV17, PSMD7, CHRNA3, ANOS1, CLCN1, TSPAN15, SLC38A7, ZCCHC18, RPS3, ARID1A, H3-5, P2RY1, JAML, ROCK1, TXNRD3, RPS5, XPO1, DLX6, KRT1, DNAJC1, LMCD1, PADI1, OGN, GSTP1, LTA4H, ME1, CSF1R, CNOT10, PPP2CA, GINS2, CHRNG, SHOX2, MC4R, KCNJ12, INS, ELOVL7, CDK13, ADNP2, EPO, CLCN6, ETS2, SRI, ZNF268, KCNV2, GOLGA2, CYB5A, ADAMTS8, UNG, HNRNPC, TLL1, RAB3A, GML, CRHR2, SELENOS, SLC24A4, FOXO1, CA2, SPTB, DNAJB11, MT2A, BAIAP2L1, CAMK1, IL7R, CRTAC1, CLU, KIF3B, FERMT1, AKAP8, CTSH, AKR1C3, KAT8, ACVRL1, WNK3, BMPR2, PLEKHG4, MAPK4, COX7C, WFDC12, JAK1, MORC2, KCNJ11, KNG1, OR2G6, HSP90AA1, OR1J4, PRDM9, UBASH3B, PDGFC, TIPE2, NEU2, NDUFA9, SNAPIN, NTSR1, MAP4K4, TBX1, RPL4, CLEC7A, H2BW2, DNAH2, LILRB2, IRS2, RNF43, NKX3-1, PFN2, NDUFA6, MCM6, CREB3L4, BLMH, OPRK1, SFRP1, PPP1R3C, CEPT1, HNF1B, DVL1, SUPT5H, EPHB2, STIMATE, RBM8A, URI1, KCNA2, COX7A2L, RCC2, PSMC4, DLG3, HGS, SPART, FER, ACHE, SNX5, PLET1, CDK4, TBXAS1, KCNMB2, PIK3R1, CHRNB1, CAPN6, SSTR4, EPB41L5, CCR1, CDK1, MCM8, ENO1, IL6R, POP1, ERBB2, H4C8, MMADHC, HDAC4, TXNRD1, ANAPC2, GCH1, WNT2, TNFRSF21, MAD2L1, TXNIP, FCGR1A, CD244, MAP1B, PELI2, MAP2K4, LEFTY2, MSL2, GAD1, POLR1D, MIA2, GNAT3, NRARP, ANO6, CNR1, CCNB2, CD6, DENND3, NCKAP1, SYCE3, MESP1, TAF3, DELE1, OPLAH, CNTNAP1, NEUROD2, RRM2, AGXT, PHKG2, BDNF, ATG13, MCHR2, ARAP1, CHMP4C, NPBWR2, RBM38, TBC1D10A, CDKN1A, HOXA11, INTS5, NUCLEOLIN, PDHX, CREB1, RAB11B, ITGB5, PTGIS, PGAM2, CNP, RB1, PICK1, ZC3H12A, YAP1, EARS2, ITGA7, ACOT6, ATP6V0D2, LAMA5, GNPTAB, FOSL1, CNOT6L, IDS, PM20D1, RET, HES5, NEDD4L, CALCA, DECR1, SLC34A1, ARID3A, FOLR1, EPHA8, CCNB1IP1, GTF2A2, XPC, BIK, MAP4, TNFSF18, SORBS1, TUBG1, SLC44A4, SOX17, SCARB1, LRRTM1, SLIT2, CCL14, EIF4EBP1, ACSBG1, TIMD4, H4C6, CACNA1A, NUP133, CDK5RAP3, DACH2, MEIOB, ACADM, SKP2, PLXND1, AP2M1, C1QBP, SPHK1, USP6NL, NELL1, NNT, HEY1, AHSG, HIPK3, SLC14A1, B4GALT1, CLCNKA, WNT1, FAM110A, AADAT, IGF1, SPRY2, MRTFB, NKX2-5, NOX1, CASQ2, PRKCA, ENPP1, TBL1XR1, RPS4X, NFATC1, TNFSF13, PKD1, SPPL3, HSPD1, CXCL8, TICAM1, RAC1, SLC38A2, MLXIPL, MAGED1, CACNB3, MUC5B, NME6, ID2, PIK3C3, BUB3, SNCB, EPAS1, SPACA3, SYTL2, DLD, MEIS2, ECE1, CHEK2, NLRX1, MRPS15, SOX10, MT3, PFKFB2, INKA1, CYP17A1, TMOD1, SLC16A13, BUB1, TNFRSF11A, SOCS3, ZNF350, GCLC, PSMA7, RELB, ADAM9, TLR9, ITGB1, SCGB1A1, RFC4, PVR, ETS1, TBC1D3H, FRS2, NR2F6, ACTR1A, NHERF1, SLC7A5, METTL3, MTIF2, PAX1, NPTX1, CYP11B1, NDUFS3, VPS4A, GDPD5, XRCC3, F2RL1, CD9, ZEB2, NRP2, CSF2, PELI1, TRMT61B, TRAPPC6A, NDUFA12, MTDH, CBLC, HNRNPUL1, PSEN1, ETNPPL, UPP1, AMHR2, CNOT7, PIGZ, KHK, CCL25, RAD54L, MRTFA, PF4, KLHL22, ST3GAL5, THEM4, THRA, P2RY12, AZIN1, VPS54, EXOC4, LONP1, FRK, TGFA, TENT4A, VPS37C, S1PR5, CCL26, TAP1, H4C13, ADIPOQ, PARK7, SCX, POU5F1, PDGFRA, CBFA2T3, NSL1, REV3L, F2, MCM2, RASGRP1, HLA-DPA1, GPHRA, BMP2, ADAM17, EFNA1, LGALS9, PIWIL2, CRCP, CYB5R3, TDP2, COPZ1, GAB2, VPS35, LPAR4, SEMA4D, TUBA8, GLS, KREMEN1, RTP5, SHISA6, CDKN2C, TUBGCP3, NPHS2, RNF4, PTAFR, MAPK7, GASK1A, CPO, PTCH1, ZFPM1, CRKL, TEK, PCBP2, ITGA2B, APLF, MAPKAPK3, NOTCH1, ZFYVE9, ARHGAP29, PPP2CB, CYTH4, ROBO1, LRRC8A, IPO7, GHSR, EFNB1, CCL4, ARHGEF12, PSMA2, MIB1, XIAP, INSL3, TRIM6, PTK2, SMG1, SCLT1, IL20RB, EBPL, ATG5, SULF2, AURKA, SLC1A7, CHDH, MAP2K5, GP1BA, NABP1, RAB3GAP2, RPL22, P2RX1, GNG3, TP53, LEP, MAPK3, ITSN1, MAVS, PPP1CB, IL7, GMPS, CR2, CARHSP1, PPP3CA, CALM2, SRF, B3GNT6, NPC1, GPR68, PDK2, NDUFAF2, H2BC13, NR1I2, BMAL1, TGFBR3, CRY1, PRKAA2, G6PD, BCL10, PIK3C2A, UBE2NL, PAX6, ADHFE1, USP3, ACSF2, BNIP1, PSMD8, ST8SIA3, CREB3L1, SRGAP2, BMP8A, SFXN1, GPS1, CSF1, TSPY2, RIGI, NUP98, PSMB2, CHD4, JPH4, SLC7A8, FDXR, MYO3A, CD226, ITPR3, PPARGC1A, CD1C, SLC27A2, MVD, ATP1A2, PDGFA, DNM1L, PRMT7, ABCC9, PDGFRB, RAB17, PAG1, ANK1, NFE2L3, NT5M, EDAR, RAPGEF2, HIC1, DMAC2L, MOS, ARHGEF6, EDA2R, SPTBN4, GPER1, CSNK2A1, H4C14, IFI30, PTPN1, PTPRC, NEFL, CCL21, POLR2J, ATP8A1, CCR2, TARDBP, RPS6KB1, MYLK3, WNT2B, CYP27A1, SARM1, LCAT, SPAG9, AJUBA, SOS1, CHRNB2, VAX1, SIRT1, RASGRP2, KCTD13, APOM, MRPL21, AP2A1, HLA-DMB, SIX1, PSMD6, STS, SHANK3, SLIT3, MAP3K9, DCP2, TMED9, PDPK1, DSG1, COX7A1, NFKBID, GBA1, PRKD2, SLC1A3, MFGE8, OR56B2, PPP1CA, FYCO1, IL1B, POLR3D, ZNF304, IMPA2, ADCYAP1, DNAJC28, UBA52, TAL1, POLR3G, ERRFI1, DYNC1LI2, UHRF1, ADCY1, NCBP3, JAK2, TLR2, FYN, PDX1, RIMS1, SGSM2, AKT1S1, SEMA3F, RPS12, DHX36, MYH7, STAT5B, BMPR1A, COL28A1, MBOAT7, ARHGAP5, UBQLN2, CENPF, AMOT, CRH, ACAT2, RAD17, NACA, GPC3, MYC, NUMB, PCP4, NPM3, CDH5, LHX4, NR4A3, SMARCAD1, PALM, SLC7A14, DNAI2, CWH43, ARL8A, MMP1, CRYBB2, UQCC3, C3AR1, KCNMB4, ABCA5, SDCBP, PITPNM3, PSMB8, CTNNA3, PRND, IFNB1, RICTOR, BMP6, HDAC1, GSTO1, KDM5B, ATP1A1, ARL2, NR1D1, NHEJ1, BMPR1B, SEMA4G, DPEP3, LIMD1, GLRA2, IL20, FDX2, PTPRN2, KLK8, SLC18A2, PI4KB, ARG2, PDE2A, JAG1, KNTC1, ACTN2, XRCC2, TMEM43, B4GALNT1, CNGA4, EYA1, HCLS1, LMNA, RGS20, TTC8, SIRT5, GPAT4, SLC22A5, ACVR2A, CNTFR, DGKQ, LCE3B, RBFOX1, CDK6, PPP2R5D, RPLP0, HSPB1, ATP6AP1, ALDH3A1, SMC5, ACTL6A, CCR6, TRIM36, PRKCZ, SERPINB6, GMIP, GALR2, SART1, EFR3B, CNNM4, CNOT9, BCL6, BCAR1, SPPL2A, AK2, HLA-DRB4, THBD, NEUROD1, SGSH, ANXA8, KCNA3, OR5B3, BLK, SPOP, CTH, GPRC5A, FOXP1, GRIK2, CYP1A1, KIF4A, KRTAP10-1, UBE2U, ATP9B, CABIN1, HEYL, RPL27, HSPA2, MTOR, HPCA, SLC45A4, PLCG1, RNF111, AQP3, CAPN8, LY9, SNUPN, APAF1, LHX1, PRKCE, XRN2, KYNU, CEP55, CYP7A1, OGT, EEA1, ARAF, ELK1, XCL1, GPSM2, BAIAP2, VPS37A, MALT1, GNG11, CAMK1D, FGA, MAP2K2, CD38, TMEM176B, CAMK2G, ST8SIA2, CLASP2, FOLR2, DEFB1, ATP6V0E2, GALM, WNT7B, GRIN2A, SLC7A4, PSMD14, MYOF, CAB39L, BID, CCNB1, LGR4, POSTN, CACNB4, PENK, MYOG, SERPINA5, RPH3AL, SULF1, PCSK1N, CNPPD1, STX3, ARPC4, VPS16, LPP, UGT2B10, KIF26A, ADH7, RDH8, THBS1, SPINK1, DHTKD1, CLCN3, SKI, SUFU, AANAT, ATP6V1C2, ASPH, UPB1, IFNA1, SOX21, BBS1, LRG1, TACSTD2, SYCP2, UQCRHL, CASP3, EHMT1, LURAP1, TBX5, PTGER3, CORO1B, SDHA, FCER1G, UBE2I, GNG8, DLG2, BICD1, POMC, STXBP5L, UGT1A9, ZAP70, MKS1, INO80, SYCP1, DAPL1, LSM14A, MAEA, TPR, POFUT3, MRPL18, HMGCR, RPAIN, CTSZ, STAG3, DPYSL3, MTRFR, CCL19, NOX3, NLGN2, TMED2, MPDU1, CBLN1, FGG, RNF168, ADM, PSMB4, RARB, FN1, CCR5, CYB5R4, PSME3, RHO, CGN, CHST7, CCL18, SLC2A8, PRKACG, MYL12B, OR8J1, TTN, OPN5, B3GAT2, PRKCB, IFNE, PRKN, TMEM59, DUSP21, SLC40A1, GPX1, POLN, H2AJ, ZNF117, MBD3, RAB11FIP5, ZC3HC1, SLC45A2, BTRC, PCDH12, SDCCAG8, PCDHA9, CCND3, CTSD, KCNMB1, SYNRG, PRMT6, ANKRD11, PXN, DCTN2, CLTRN, HEY2, EREG, MYRIP, ACER1, POLD1, TAF5, PLOD3, BTK, NCSTN, ADNP, RECK, TOMM22, NLRP12, GPI, PTN, HRNR, RPS19, GBF1, ZDHHC16, MYO5A, BRD7, BPIFA2, STX5, SLC28A1, OPN3, NCAPD3, PIK3R2, NUDT4, NME3, PIP4K2A, TXNDC11, HGF, VAMP2, SLC9A6, RAB30, ALOX15B, ANP32B, TAB3, PSMB6, NCK1, SIPA1, TPM1, CCND1, NF2, CMTR2, CAMKK2, GLA, MTA1, NCS1, FEZ2, RPS13, RPS27A, AKAP1, KCNE4, DRD1, USP19, CLSPN, TRIM71, CACNG5, RBPJ, SNAP25, RAD51B, DFFA, RPL8, ST6GALNAC2, PAPOLB, ARL6IP1, CRTC2, SUSD5, SGMS1, CIC, EPHA3, E2F3, TGFB1, LEPROT, CYLD, NUP153, NTN1, NCOA1, PCSK5, PIK3CA, MTCH2, C1QTNF12, GOSR1, NPY1R, GK, RNF24, GSC, COL14A1, CCM2, ATP6V1D, MAPK1, GRAP2, VAMP7, DKK1, AGO4, LYZL4, MAFG, VEGFD, ASIC2, KCNH8, ALX4, SDHB, SEMA6B, DAGLB, XBP1, ALKBH5, PPM1D, IMPACT, YES1, MAP2K1, CSK, MYBPC3, TLR8, CD27, ACAD9, CXCL1, STRBP, DNAJA3, LTC4S, PSME1, HMGB1, CHAC1, SMG7, CCR3, OPA1, ATP12A, SALL1, FZD2, FZD4, SFRP2, TIGAR, TACC1, GNL1, IL4, GNGT1, MC3R, PSMD10, ACSS1, PRKCQ, MYL2, RIOX1, ENPEP, GNAQ, ELOVL2, SPTBN5, CCDC22, VTN, KLRC2, MYO1G, ADSL, TFR2, EDA, FKBP1B, TNFAIP6, IL13, MAP3K7, RAB11FIP2, INTS8, NME1, TET2, AGL, RNF2, CD44, SYNPO, PPP2R2D, WNT5A, CRISP1, CIB1, TIMP3, APBB1, SGO1, FOSB, PSPH, ADGRG1, DDX60, SEMA6D, KLHL41, ACKR3, TRAPPC4, NMB, CPT1C, GNB3, MEN1, HBS1L, ADCY3, TRPM1, CDKN2B, HRH2, PSMC1, HBEGF, GPRASP2, AGA, PLA2G4F, SLCO1B1, PPP1R13L, DCAKD, NDUFS8, PTPN3, ZNF346, POLR1E, PHLDA1, AREG, RTN4, USP34, RYR1, PTEN, TM4SF4, KIFC1, SFRP4, LIPG, PTPN11, TRPV4, GRB2, FBXO5, BNIP3, SLC8A1, SUV39H2, FGFBP1, BNIP3L, CCHCR1, SRSF4, SHANK1, NEUROD6, PPM1E, HERPUD1, UBC, MMP20, CACNG4, UBE2B, ID1, POLR2L, SEMG2, AR, NECTIN1, CFB, TGFB3, KIF27, GRHL2, COMMD9, GEMIN2, MED7, OR51E2, CD164, AVP, RPL5, PRKD1, MTHFS, NTSR2, MMP14, FLRT3, CAV1, SP100, SYT9, WDR45, FOXC2, FANCG, PTPN22, KCNU1, FKBP1A, B3GALT6, PTPRM, NKX6-2, ASAH1, POLR1H, APBB2, DIS3, ACVR1C, ZNF662, DLC1, SMG8, FES, HMGN1, CANX, SHANK2, TFPI2, GNA13, KDM1A, DEFB110, USP40, SMURF2, ABT1, NTF3, GTF2H2, C2CD3, MED30, NTMT1, PYGL, BST2, TAB1, H2AC19, KLB, ENAM, MRPS26, VCAM1, CDC42EP3, YWHAB, TMEM97, SGPP2, PLPP3, H2BC3, ABL2, PIAS3, BDKRB1, NTRK1, SLITRK5, ANAPC4, H2AC20, MTHFD2, RAF1, CORO1C, CNGA1, TOP2B, KRTAP9-3, RAP1A, IBTK, COPG2, SLC26A2, C2CD4D, EMC6, NDUFS5, ERLIN2, SERPINE1, FOXP3, NLGN3, MBTPS2, OTP, RXRG, MGAT1, P3H2, FFAR1, CACNA1C, GSN, ADCY4, CDC14A, HOXD4, LMTK1, HAP1, APP, JUND, FGF10, SOX11, GREM2, NOD2, CDH1, PDE4B, LNX1, BIN3, TRIP10, MTBP, ABHD5
Column: pone.0200003.s006.txt--Unnamed_79

Paper: PMC6049916 (part 26 of 145)
